Gene lists read by software from the paper's tables and supplementary files (Rummagene). Names were converted to human gene symbols, whatever the organism studied; row order is not kept.

Genes (18): NPM1, RAPGEF6, EPB41L4A, PUS7, KDM3B, PIK3R1, NIPBL, ADAMTS19, AFF4, GGCT, APC, KMT2C, NSD1, RASA1, MAP3K1, MKRN1, AOAH, HGF
Column: mbc-34-br19-s001.pdf-1-Gene

Genes (29): SEPTIN14, PTN, BRAF, HARS2, ABCB1, JAKMIP2, MYOT, UBE2QL1, STRIP2, TRIM23, LSM11, GPR141, ZNF117, ZFP2, HGF, GALNT17, RAC1, CUL1, SKAP2, PSPH, MRPL32, EZH2, MAGI2, EGFR, PLK2, SMO, GTF2I, ZFR, ZNF479
Column: mbc-34-br19-s001.pdf-2-Gene

Paper: PMC10848937
